Paper: PMC11017296
Source: Rummagene, which extracts columns of genes from supplementary tables. Genes are given as human symbols even where the study used another organism, and not in the table's order.

Column: CAM4-13-e7129-s001.xlsx-Table_S5_Correlation_analysis-set_A_The_Pearson_correlation_of_RBMS3_and_the_target_genes_in_the_TCGA-COAD_dataset; CAM4-13-e7129-s001.xlsx-Table_S5_Correlation_analysis-set_B_The_Pearson_correlation_of_RBMS3_and_the_target_genes_in_the_Depmap_dataset
Genes (432): PMPCB, PIGR, AP3B1, PARP14, FRYL, EFR3A, HIF1A, ATAD1, AQR, RABGAP1L, PIK3C3, KLF9, REG4, PNISR, WDFY3, KIF5B, RPS6KA3, HMGCR, MYCBP2, RWDD2B, GNA13, SLC1A1, EIF5B, PRDX3, EML4, UQCRC2, TRAPPC11, ELP4, CCNT1, UBR2, NUP107, SLC2A3, CLCN3, MON2, CALM1, GPRC5A, ABLIM3, MYCBP, HPS5, LRPPRC, BBX, POLR2B, TLK1, HOXB2, HBS1L, C17orf75, UBE2W, TMEM106B, VIRMA, CAPRIN1, DDX6, MBTPS2, PTCD3, SNW1, CDC27, INTS2, BIRC6, IDI1, ADAMTS15, ADAM10, ESD, ZFP62, ATP6V1C1, BRCA1, USP8, ZFC3H1, PRR14L, WDR11, PRKD3, WDR70, AQP3, CAPN7, CDC5L, FXR1, THNSL1, HIBCH, ARFGEF1, VPS35, ATF6, HSDL2, U2SURP, DPP8, LGALS8, ACTR2, DUSP1, CUL1, ADGRG6, API5, CAPZA1, XRN1, ZBTB11, PTER, SNX14, UGT8, AP3M1, TPP2, SRP54, CPNE3, MTO1, MID2, BBS12, LIMS1, MAP2K4, SMG1, GTF2H3, PWP1, BUB1B, CASK, COG5, CCDC25, NAA25, PRSS12, GOLGA5, CNOT2, MYO6, SMAD5, C3, METAP2, PPP4R3B, GPAM, CXCL5, CSNK1A1, CCNL1, ALCAM, PHC3, IDE, GNE, THOC2, GGNBP2, ECT2, MDH1, NCKAP1, PCM1, WDR48, CSTF3, CLDND1, TRMT1L, NUP133, SEPTIN10, MTREX, VAV2, CAND1, MIS12, SH3BGRL2, SMC3, USP9X, POF1B, ICE1, LRBA, BMS1, SRPK1, EHF, NHLRC2, EFHD1, SEPTIN11, FGD6, NEO1, NET1, DNAJC10, AFTPH, NUP35, ZNF24, WDR75, IPO7, ACBD3, DNA2, LRP12, CYP4F11, KPNA1, PATJ, CYP51A1, ATP5F1C, STARD4, ZNF823, SLC30A9, SLC25A40, WAC, ASCC3, RINT1, SRP72, MRPS33, EXOC2, CDC23, PNRC1, HSP90AA1, RLIM, POLQ, RUSC1, KLF7, SMC2, TCEA1, EIF4E, FYTTD1, CBX5, DDX3X, TGM2, XRCC5, MPP7, SEMA3A, MSMO1, HECTD1, TIPARP, ROCK2, PPP2R1B, RBPJ, BAZ1A, ATR, TSPAN3, ZCRB1, PHF6, APBB2, PAPOLA, BLTP1, NIPAL2, CKAP5, ZW10, OMA1, MGST1, COPB2, LIMA1, PDS5A, GPD2, IPO5, MED13, FAM171B, PCMTD2, UBR3, ABCD3, C2CD5, SF3B1, BZW1, MYLK, SMCHD1, STK17B, RNF2, UBA6, MET, TMT1A, TPR, MRE11, THSD4, BBS2, PBRM1, MXD1, RAD21, ARHGAP18, NLRC5, ITCH, ACADM, CTR9, GCLM, OSBPL9, TNRC6A, RNGTT, BRIP1, ANKRD28, RASGRF2, CLTC, RAB11FIP5, TOP2A, DHRS9, UTRN, STIL, USP48, DYNC1I2, KDM3A, PLS3, KIF2A, HSF2, HBP1, CCNG1, NCOA1, LEPROT, RLF, CD46, SMARCA5, PPP6R3, CDC42BPA, GPNMB, BPTF, TOP2B, FUT8, TMEM52, GAN, ARHGAP11A, FGFBP1, ATP11B, MTMR2, FBXO38, ATP7A, PARN, DHX36, PPFIBP1, PRKCI, EFL1, RANBP2, DHX40, DIS3, COPS8, NMD3, INSIG1, ANTXR2, RGL1, KNTC1, STK26, SUCLG2, ERAP2, XPOT, MED23, IMPACT, ASF1A, TBCK, RABL3, UBLCP1, SP100, RBBP4, MAML2, TTC3, ARHGAP21, NUP155, ARL6IP1, FAR1, GTF3C3, LANCL1, YTHDC1, MMUT, KPNA3, DST, FNDC3A, KDM7A, SLC38A2, PANK3, DDX18, WWP1, USP47, DENND4C, PLS1, SLC25A3, PCNX4, PNN, NPNT, VAT1, CPSF2, CUL3, MYB, GCLC, ALMS1, PIAS1, TBC1D5, CLIC4, UGDH, HPS3, CSE1L, PTGS1, ZNF618, NRAS, XPO4, SCAF11, CPD, CXCL2, COPB1, NCOA4, CKAP2, RRP12, TARBP1, FAM91A1, PIK3R4, SLC26A11, SCYL2, HEATR1, SNAPC3, PKIB, USP25, PLAC8, FASTKD2, AK3, SPG11, HAUS6, SYNE2, CLPX, PPP2R5E, SLC27A3, AASDH, PMEL, TRUB1, PPP1R8, SERPINB5, DNM1L, HNRNPH1, ETFDH, CXCL1, SMIM14, NIPSNAP2, BUB1, SBNO1, ZNF638, UBR1, TNKS2, NTN1, FNBP1L, RGS16, KNL1, MKLN1, DLGAP5, ERBB3, WDR76, OPA1, RSF1, PUM2, CCNA2, PSME4, TRIM33, ZFR, SSR1, ALDH3A2, MFN1, ECD, RNF19A, CTDSPL2, KIF13A, TNPO1, ZKSCAN1, ZMYM4, NCBP1, STAG2, SLU7, STK38, SLC30A6, BTAF1, CFTR, AKAP11, STRN

Column: CAM4-13-e7129-s001.xlsx-Table_S5_Correlation_analysis-set_A
Genes (83): PLS3, EFHD1, FAM171B, C3, SMCHD1, PBRM1, ABLIM3, MTMR2, NCOA1, TBC1D5, DUSP1, RAB11FIP5, STK17B, BLTP1, BBX, SP100, TBCK, EXOC2, RGS16, PTGS1, EFR3A, ACBD3, TLK1, GPAM, ACTR2, DPP8, TNRC6A, VAT1, PRKD3, USP47, ZMYM4, ANTXR2, MID2, GPNMB, TNKS2, KPNA1, RASGRF2, ZBTB11, PNRC1, UBR1, KLF9, DST, MAML2, COPS8, MYCBP2, HIF1A, LRP12, KLF7, XRN1, RBPJ, ARHGAP21, CDC42BPA, LEPROT, OSBPL9, TMT1A, APBB2, NTN1, ANKRD28, GNA13, TGM2, SLC38A2, FGD6, FBXO38, WAC, DDX6, RGL1, HPS5, SLC26A11, MYLK, LIMS1, CLIC4, PPFIBP1, YTHDC1, FYTTD1, SLC2A3, DYNC1I2, HBP1, WDFY3, DDX3X, RSF1, UTRN, MON2, RNF19A

Column: CAM4-13-e7129-s001.xlsx-Table_S5_Correlation_analysis-set_B
Genes (40): FAM171B, FXR1, CLDND1, NCKAP1, VAT1, TGM2, ARHGAP21, TNRC6A, UTRN, EFR3A, SEMA3A, PRSS12, GPD2, MBTPS2, WDFY3, DYNC1I2, SEPTIN11, KIF13A, LIMS1, LRP12, GPNMB, CXCL1, LEPROT, ZNF618, RGL1, SNX14, MYLK, RAB11FIP5, MAML2, TMEM106B, BBS2, PLS3, OSBPL9, DST, SLC26A11, SEPTIN10, PPFIBP1, SP100, ABLIM3, CLIC4
